Paper: PMC11383166
Gene lists read by software from the paper's tables and supplementary files (Rummagene). Names were converted to human gene symbols, whatever the organism studied; row order is not kept.

Column: jciinsight-9-179433-s121.xlsx-Fig1_D-Gene_symbol
Genes (238): IFI6, PSME2, GPCPD1, OGA, ADD1, GAPDH, EPSTI1, SIGLEC1, TAP1, HSPA8, GNAS, ISG15, HLA-DRA, MT-ND6, TMEM176B, DDX17, TCP11L2, AFF3, GZMK, MT-ATP8, S100A6, HLA-DPB1, HLA-DRB1, MX1, KLF10, FOS, PARP10, PSME1, MYADM, BST2, DDX60, CD163, TGOLN2, ACTR2, MX2, DDX5, FOXO1, TMPO, NOSIP, AHNAK, STMN1, TCF7, SHISA5, JUNB, SLC38A2, SHFL, HLA-DQA1, XAF1, PLAC8, NR4A2, IFIT3, CD74, PDE7A, HERC5, FOSB, IFIT1, PEBP1, IFI44, LCP1, PIK3R1, OASL, USP18, PABPN1, TMEM176A, IFI44L, CCNL1, TTN, RASGRP1, OAS3, DDT, SPTBN1, RIGI, ALOX5AP, MT-ND5, SOX4, CDC42, SYNE2, CDKN1C, CD79B, H1-4, PSAP, IFI35, HNRNPU, GBP1, CHST12, CLIC1, TNFAIP3, PLSCR1, ATF7IP, NIBAN3, PSMB10, BTG1, ELK4, RGS10, TRAPPC10, TNFSF10, LY6E, CCND3, DDX60L, CCDC85B, CCR7, SET, HERC6, MACF1, ACSL1, GSTK1, LAP3, DUSP6, CD81, DDX6, PTPRC, CD3D, JUN, PRELID1, CD3E, TSC22D3, CMPK1, IVNS1ABP, STX16, MYL12A, SFPQ, ITGA4, S100A4, SNRPD3, GIMAP7, IER2, PNRC1, CD8B, ATP10A, MBD2, PCBP2, MCL1, SPATS2L, NFKBIZ, MT2A, GLS, LGALS1, H1-10, B2M, ESYT2, PTBP3, JCHAIN, EIF4E3, RNF144B, S100A8, CD44, KLF2, CHMP5, GIMAP5, TUBA1A, SMG1, ISG20, BEST1, TYMP, FAM13A, CD79A, HNRNPD, BOD1L1, IFI27, REL, MYH9, LGALS3BP, LBR, SP100, BTG2, RESF1, DRAP1, YBX3, IFITM3, SCO2, LTA4H, IFITM1, URI1, FAM107B, GIMAP4, PRKAR1A, CDV3, H1-2, DYNLT1, EIF2AK2, ZFP36L1, AQP3, GIMAP1, STT3B, LDLRAP1, SF3B1, PSMA6, DDIT4, SH3BGRL3, SOD1, STK24, LCK, RSAD2, IRF1, LGALS9, DDX3X, EGR1, LDHB, ADAM19, EIF4G2, TM9SF3, SLC2A3, IFIT2, PPP1R15A, KMT2A, NIN, UBE2L6, ZBTB16, IL10RA, PTPRCAP, PHF11, RALGPS2, SPON2, BLVRA, ATP5MK, IRF7, MAP3K1, PER1, H1-3, FKBP5, UBALD2, PLAAT4, ARGLU1, RGS2, MS4A1, OAS1, PTP4A2, PARP9, EMB, BCLAF1, PSMB9, JUND, COTL1, TCL1A, ETS1, IRF9, TAF10, SRRM2

Column: jciinsight-9-179433-s121.xlsx-Fig_1_F-Unnamed_0; jciinsight-9-179433-s121.xlsx-Fig_2_F-Unnamed_0
Genes (15): IFITM3, IFI27, IRF9, IFI35, ISG15, IFI6, IRF7, IFIT1, IFI44L, IFIT2, IRF1, IFITM1, IFIT3, ISG20, IFI44

Column: jciinsight-9-179433-s121.xlsx-Fig_2_D-Gene_symbol
Genes (165): NR4A2, TYMP, DYNLT1, SMC4, SERPINB1, UBE2L6, OAS1, HERC5, ETS1, EIF2AK2, SLC2A3, KLRK1, OAS3, SIRAL2, ANKRD44, IL7R, KLF2, SOD1, BIRC3, MT-ND6, STAT1, IFI16, EEF2, AHNAK, GNAS, CHMP5, DRAP1, LGALS9, TRIM22, SHFL, OAS2, CHI3L2, HERC6, PLAC8, TAP1, CCR7, CHST12, HLA-DPB1, GIMAP1, HLA-DRB1, LBR, LYSMD2, IL16, SAMD9L, GZMK, NDFIP1, IFIT1, PLEK, NFKBIA, H1-3, CD81, IFI44L, SPTBN1, DDX60, LGALS3BP, IFITM3, TNFRSF4, SP110, OASL, H1-4, PAG1, CD48, PSME1, VIM, ZFP36L1, BST2, SHISA5, TUBA1A, SESN1, FKBP5, ALOX5AP, PLP2, IFIT3, SDF4, IL10RA, PSMB9, LRRN3, CXCR4, MYL12A, TSC22D3, SPATS2L, PSMB10, ZYX, PDE7A, LAG3, JUN, IFI44, AOAH, LDLRAP1, IRF9, SP100, PLSCR1, CYTIP, MT-ND5, IFI6, NPDC1, ATP5F1D, TNFSF10, MAP3K1, HSH2D, MT1F, GZMA, IER2, PHF11, IFIT2, MX1, DDX60L, ISG15, XAF1, HLA-DRA, RTP4, JUNB, PTP4A2, S100A4, SAMD9, RIGI, OGFR, MT-ATP8, TNFSF8, KMT2A, TTN, CDK6, EPSTI1, DDIT4, CMPK2, MYADM, ITGA4, PARP9, RSAD2, PPM1K, TXK, BTG1, STMN1, HSPA8, IVNS1ABP, MYH9, BTG2, SH2D1A, ACTR2, DDX5, FOSB, HLA-DPA1, ISG20, IFITM1, IRF7, IFI27, CCDC85B, MX2, SOCS1, AQP3, FOS, IFNGR2, MT2A, PTPRCAP, IFI35, FCRL6, JUND, LAP3, USP18, IFIH1, PSME2, TAF10, PTPRC, LY6E, GBP1

Column: jciinsight-9-179433-s121.xlsx-Fig_3_D-Gene_symbol
Genes (594): EIF4G2, WARS1, FKBP1A, CMPK2, PLCL2, ARPC4, LAMTOR5, SEPTIN9, DEK, MZB1, YBX3, HERC5, SPIB, PPP1R14A, TCIRG1, MGST3, NCKAP1L, EMP3, TSC22D3, ISG20, MT-CO2, OGFRL1, IFIT1, TMEM123, LY86, EIF5A, IFITM3, CLMB, MYC, PALM2AKAP2, PPP6R1, STMN1, TLE5, FCGR2B, KIAA0040, NEIL1, UVRAG, WAPL, SPRING1, LIMS2, SEL1L3, CYFIP2, CRACR2B, ZNG1A, SMDT1, NUDT3, APLP2, RILPL2, ZBTB20, CD81, CCNH, ADAM8, PMEPA1, TXNIP, UBE2R2, PLEKHG1, PNRC1, IL21R, P2RY8, TRABD, IER5, TMA7, HIPK2, DTX1, MX2, PHACTR1, LMO2, MT-CO1, H2BC12, H2AZ1, SH3BP5, LAIR1, NFKBIA, HS3ST1, EIF2AK2, MT-ND3, KLF12, PFKL, TRAF4, PCDH9, H3-3A, H1-4, RAB31, SH3BGRL3, RNASE6, OSTC, NIBAN3, POLR2L, S100A8, TMEM107, NFKBID, PRCP, SYNE2, CD86, ADAM28, IP6K2, RNF141, MYO7B, CYRIA, CHD3, RBM8A, BANK1, MAN2B1, MT-CYB, RIC3, RAD23B, SAT1, BICD2, MNDA, AFF3, ATP2B1, B4GALT1, MPEG1, SPINT2, PLEK, REX1BD, CNTNAP2, SVIP, RAB30, PTPRC, EIF4A1, HLA-DQA2, TRIB2, P2RY14, RRAS2, STK17A, PTPN18, SSPN, PHF1, PLPP5, MYO1C, CEBPB, YPEL1, LCP1, VPREB3, IFI30, CBLB, TACC1, CR2, BAZ2B, CD99, CSNK1G2, STT3B, EEF2, GNB4, NICOL1, CLEC17A, CCND3, CTSZ, BTG1, FKBP5, CBX4, ALDH16A1, MX1, MARCKSL1, CERS4, ABRACL, ADARB1, BEX2, ARMH1, HNRNPL, SRSF7, HCST, SETBP1, LTB, GM2A, BCL2A1, BOD1L1, HVCN1, MDFIC, EPSTI1, HLA-DRB5, TAPBP, H1-3, IFI6, TNFAIP3, ATP1A1, BMP2K, KAT6B, CD79B, IFI16, GNG7, ST13, OST4, PPDPF, RBM38, CMTM7, EGR1, LCN10, ANXA7, CORO2B, THEMIS2, SRGN, IRF7, NT5C, TMEM154, BACH1, MKNK2, CDCA7L, ANXA6, MAML2, FTL, MYO1E, LGALS1, CLIC1, ARL2, RIMKLB, GAPDH, IFIT3, FAM53B, OGG1, EVI2A, RBBP4, MXI1, LIME1, AGPAT5, GSTK1, PLEKHA1, DNM2, LBR, IGFBP4, ANXA2, SKAP1, CASTOR2, TCL1A, ZFP36L2, TCF7, CASP8AP2, DDT, IFI44L, TXN, RIPOR2, PARP1, GNG2, PLEKHO1, SERPINB6, PDCD4, ALOX5, PARP15, BCL10, JAK3, RAB37, PSMB9, MBD2, ICAM3, PTEN, MAGED1, SHFL, CHLSN, MID1IP1, SNX10, ERGIC1, ZNF318, RCN2, HLA-A, IFITM2, HSPB1, ZNF92, ISCU, CRIP1, IRF1, TSPAN13, COCH, PIK3CG, OPN3, RELB, UBE2O, RRBP1, GPR183, BCL7A, MACROD2, NUDT4, SMAGP, AEBP1, FLOT1, UNC119, LYPLAL1, DBNDD1, PCBP1, PDIA3, RHOH, KDM4B, TRMT112, RASGRP3, MT-CO3, CRTC3, TLE1, SOX4, LFNG, SLC9A7, CD40, RABGAP1L, GRK6, ADK, GNG3, VHL, CARHSP1, EEIG1, SIAH2, HCK, FOXP1, WDFY1, DGKD, ANXA2R, SHMT2, HLA-C, IFI27, BST2, BACC1, S100A11, ARHGAP24, TSPAN33, RAB11A, NFATC3, BACH2, CD55, KLF10, EIF3B, BACE2, NUAK2, PIM1, TRIM58, GUCD1, WASF1, PLSCR1, CYB5A, ADD1, TOMM7, TKT, LYST, HSPA5, TBC1D1, XAF1, GADD45B, CNPY3, FAM117A, CAPNS1, HIP1R, MT-ATP8, GTF2I, ARHGAP4, STAT1, CNBP, NFKB2, ATP6V0B, GPATCH11, IFITM1, MARCKS, IL2RG, PTPRJ, MYADM, ACADM, UBE2H, DUSP5, RESF1, SAMSN1, CD79A, COX17, CHCHD10, GRAMD1C, GNB1, RGS10, CCDC141, RASSF1, TNFSF10, S100A4, LAMP1, IFI27L2, SGPP1, RUBCNL, TNFRSF13C, CSK, ACTB, COL9A3, CAPN2, DPYD, RSAD2, MT-ND2, RBIS, NLRC5, NCK2, MDM4, MTDH, EEA1, CYBB, ISG15, CCDC191, ADAM10, C19orf53, DYNLT1, ORAI2, FOXO1, SELENOM, SEC11C, MT2A, BLOC1S2, CCNG2, H1-2, PDE4D, CD38, CAPG, ATP6V0E1, SMARCA4, IFT57, MCOLN2, STAG3, CFLAR, DHRS7, DUT, KLHL14, TTN, ZBTB38, ELF1, MT-ND4, NFKB1, ATP10D, SCIMP, MME, SNX9, ANKRD36B, MXD4, TTC7A, PLEKHA2, WDR74, SLFN5, ADAM23, HECTD4, JUP, PPP1R14B, CDC42EP3, TNFRSF13B, EIF1AX, CAMK2D, SIPA1, GNA13, STRBP, BCAS4, ADAM19, B2M, NRIP1, KYNU, ARID5B, CD48, TLN1, HLA-DOB, SNX1, DNAJC10, ERAP2, SYK, CLSTN1, CD69, TMC8, ENTPD1, DNAJC19, TAGAP, CD9, HNRNPD, CSTB, DEF8, GAPT, SPI1, GNAI2, NREP, ZBTB10, CDK6, ACTG1, ARHGAP30, ABHD14B, PTPRK, HNRNPA1, ATP2A3, PIM3, LSM14A, TGFBR2, NCF1, CWF19L2, SIRAL2, LY6E, H2AC6, SLC50A1, IQSEC1, TAPT1, LOC102724023, S100A6, BCL3, CHMP7, ABCG1, HMCES, RFTN1, CALM3, BIRC3, SLC25A5, E2F5, ENO1, MPHOSPH8, ITGB1, MT-ND1, RCC2, GLUL, CD27, HSPE1, GRHPR, GPR18, ALYREF, LMO4, IL4R, APOL6, SNX29, SOD1, USF3, GBP1, TMT1A, CYB561A3, UBALD2, HRK, HNRNPUL2, IFRD1, NUTF2, LGALS9, SFT2D2, MILR1, VAV3, RMND5A, SELENOW, PREX1, SFPQ, ETS1, FCRL5, S100A9, APP, LYN, CALR, TRA2A, MAP3K8, MAP2K3, MYL12A, CNN2, H1-10, LST1, ZFAND6, OSBPL10, ANKRD12, CDC42, BLK, ANXA4, H2AC20, RBMS1, CHCHD7, KCNN4, CIB1, IFIT2, UQCRB, IDS, PIK3CA, ATXN7L3B, PLD4, COTL1, ASXL1, IQGAP1, PTGES3, MACROH2A1, IFNGR2, S100A10, PIK3R1, SMIM14, MBNL2, CORO7, TRIM28, UCP2, SASH3, ARHGAP17, PCBP2, ITM2C, PIK3CD, POMP, MYH9, PFDN5, PSIP1, BRI3, PLAAT4, COL19A1, MCL1, TUBB6, ACP5, CD72, SESTD1, NDUFB1, CXXC5, FCRLA, AIM2, HSPA8, IFI44, CD1C, SPATS2L

Column: jciinsight-9-179433-s121.xlsx-Fig_3_F-Unnamed_0
Genes (9): PLD4, CDC42, CD86, VAV3, BLNK, CD72, CD79B, TCL1A, LYN
